Paper: PMC10806268 (part 40 of 167)
Source: Rummagene, which extracts columns of genes from supplementary tables. Genes are given as human symbols even where the study used another organism, and not in the table's order.

Column: mmc5.xlsx-h_all_v2022_1_Hs_symbols-Unnamed_116
Genes (1594): A2M, AANAT, AARS1, ABCB9, ABCC8, ABCG8, ABHD16A, ABHD4, ABHD5, ABHD6, ABI3, ABI3BP, ABRAXAS1, ACE2, ACKR2, ACOT7, ACSS2, ACTA1, ACTB, ACTG1, ACTN2, ACTN3, ACVR1, ACVR2A, ADCY4, ADCY7, ADCY8, ADD1, ADGRD1, ADGRE2, ADGRG6, ADH7, ADIPOR1, ADORA2B, ADRA1A, ADRA1D, ADRB2, ADRB3, ADRM1, AGER, AGO2, AGRN, AGT, AGTRAP, AGXT2, AHCY, AIF1, AIFM2, AK1, AKAP13, AKIRIN2, AKR1B10, AKR1D1, AKR7A2, AKT1, AKT1S1, AKT2, ALG10B, ALKBH5, ALOX15, ALX3, AMD1, ANAPC15, ANAPC2, ANAPC5, ANG, ANGPT2, ANGPTL3, ANK2, ANKH, ANKRD17, ANKRD6, ANKS1B, ANO3, ANO6, ANPEP, ANXA1, ANXA2, AP2A2, AP3B1, APLNR, APOA4, APOA5, APOBEC3C, APOBEC3H, APOD, APPL1, AQP1, AQP5, AQP9, ARHGAP22, ARHGAP29, ARHGAP35, ARHGAP4, ARHGEF12, ARHGEF38, ARHGEF6, ARID1B, ARID4A, ARL2, ARMCX3, ARRB1, ARRB2, ASB12, ASB5, ASCC2, ASCL4, ASF1A, ASPG, ASTN2, ATF4, ATF5, ATF6, ATIC, ATMIN, ATP12A, ATP1A1, ATP1A3, ATP2A1, ATP2B4, ATP2C1, ATP5F1C, ATP5PB, ATP5PO, ATP6AP1, ATP6V1B1, ATP6V1B2, ATP6V1C1, ATP7A, ATP8B2, ATP8B4, ATR, ATRX, ATXN3L, AVP, AVPR1B, AVPR2, AXIN2, B2M, B4GALT6, BABAM1, BAD, BAG3, BAG6, BAK1, BAMBI, BBS1, BBS2, BBS4, BCAS3, BCL11A, BCL2, BCL2L1, BCL3, BCL6, BDNF, BEST3, BHLHE41, BIRC2, BMAL1, BMF, BMP10, BMP2, BMP7, BMPR1B, BNC1, BRCA1, BRD8, BRINP1, BTK, BTN3A2, BTNL3, BTRC, C1QBP, C4B, C5, C9orf72, CACNA1F, CACNB4, CACNG1, CADM4, CALHM1, CALM3, CALML6, CALR, CAMK1, CAMKMT, CANX, CAP1, CAPRIN1, CARMIL1, CASC3, CASP9, CAV3, CAVIN1, CBL, CBX1, CBX5, CBX8, CCDC22, CCDC62, CCL11, CCL19, CCNB1, CCNB2, CCNE2, CCNG1, CCNT2, CCNY, CCT5, CD14, CD177, CD180, CD19, CD300A, CD3E, CD4, CD40, CD47, CD74, CD81, CD86, CD99, CDC14C, CDC20, CDC42, CDC42EP4, CDC50A, CDC7, CDH1, CDH23, CDK1, CDK20, CDK5R2, CDKL3, CEACAM1, CELF4, CELSR2, CENPK, CEP120, CEP131, CEP76, CFAP100, CFAP157, CFAP276, CFAP54, CFB, CFL2, CFLAR, CHAC2, CHCHD1, CHD7, CHD8, CHI3L1, CHML, CHMP2A, CHMP2B, CHMP4A, CHMP5, CHP1, CHRDL1, CHRM1, CHRM3, CHRNB2, CHRNB3, CHRNB4, CHRND, CHST2, CHUK, CKAP5, CKS1B, CLASP1, CLDN14, CLDN2, CLDN3, CLDN7, CLEC14A, CLIC4, CLMP, CLN3, CLSPN, CLU, CMPK2, CMTR2, CNEP1R1, CNMD, CNOT6L, CNOT7, CNTF, COL11A2, COL13A1, COL15A1, COL18A1, COL4A3, COL5A2, COL6A5, COL6A6, COMMD1, COPS6, COTL1, CPAMD8, CPEB3, CPNE1, CPNE9, CPT1B, CPXM1, CRABP2, CRACD, CRAT, CRB1, CRBN, CREB1, CRK, CRNN, CRTC3, CRY1, CRYAB, CSF1, CSF1R, CSF3R, CSH1, CSN2, CSNK1A1, CSNK1D, CSNK2B, CSRP1, CST3, CST9L, CSTL1, CTBP1, CTC1, CTCFL, CTDP1, CTF1, CTNNA1, CTNNB1, CTNNBIP1, CTNS, CTSB, CTSD, CTTN, CTU1, CUL3, CUL9, CXCL12, CXCL8, CYBA, CYP24A1, CYP27A1, CYP2C18, CYP2U1, CYP4A22, CYP4F2, CYP7A1, DAG1, DAPK2, DBNL, DCLK1, DCP1A, DCT, DCTN4, DCUN1D5, DDC, DDX1, DDX25, DDX6, DEFA1, DERL3, DGAT1, DGAT2, DGKA, DGUOK, DHCR7, DHH, DHTKD1, DHX36, DICER1, DIPK2A, DISC1, DKK1, DKK3, DKKL1, DLG2, DLG3, DLGAP5, DMC1, DMTN, DNAAF11, DNAH12, DNAH17, DNAH2, DNAI3, DNASE1, DND1, DNM1, DNM1L, DNM2, DNMT1, DNMT3A, DOCK4, DOK5, DOLPP1, DPF3, DPM1, DPYD, DPYSL3, DRD4, DRD5, DSC2, DSG1, DSG4, DSP, DTYMK, DUSP10, DUSP28, DUSP6, DYNC2LI1, DYNLL2, DYRK1A, E2F1, E2F7, EDN1, EDN2, EDN3, EDNRA, EEF1D, EFHB, EFNA3, EFNA5, EFNB3, EFTUD2, EGFL7, EGR1, EGR2, EGR3, EHD1, EHD2, EHD4, EIF2B2, EIF3G, EIF4A3, EIF4G2, ELAC2, ELK1, ELOVL4, ENPEP, ENPP2, EP300, EPAS1, EPHA3, EPHA4, EPHA5, EPHB1, EPHB2, EPN1, EPRS1, ERBB2, ERBB3, ERCC2, ERCC4, ERFE, ERP29, ERRFI1, ESM1, ESR1, ESYT2, EVL, EXOC3, EXOSC1, EXT1, EZH1, F12, FABP4, FAM110A, FAM13A, FAM9B, FANCC, FANCL, FAP, FARP2, FBP1, FBXL8, FBXO22, FBXO43, FBXO7, FBXW11, FBXW7, FCN2, FCSK, FES, FFAR3, FGA, FGD1, FGF11, FGF13, FGF2, FGF22, FGF6, FGF7, FGFBP1, FGFR1, FGFR2, FGFR4, FGL2, FHIT, FHL2, FKBP1A, FKBP1B, FKBP8, FLOT1, FLRT2, FLRT3, FMN1, FNIP1, FOLR1, FOS, FOXA1, FOXA2, FOXC2, FOXF2, FOXN4, FRG1, FRRS1L, FURIN, FUT5, FUT7, FUT8, FXYD2, FYN, FZD1, FZD7, FZR1, G6PC1, GABRP, GADD45A, GAL, GALK1, GALNT1, GALNT2, GALR3, GAPDH, GAS6, GATA3, GBP4, GBP5, GDF2, GDI1, GDI2, GEM, GEMIN4, GGCX, GGT1, GGT5, GH2, GHR, GHRL, GHSR, GIMAP1, GINS1, GIT1, GJA1, GJC2, GLG1, GLI1, GLO1, GLS, GNAT1, GNG3, GNL3, GNL3L, GNRHR, GOLGA2, GOLGA8H, GOLGA8S, GOLGA8T, GP1BA, GPAT4, GPER1, GPI, GPIHBP1, GPM6A, GPR15, GPR150, GPR183, GPX1, GPX6, GRB10, GREM1, GRIA3, GRIA4, GRID2, GRIK2, GRIK3, GRIN1, GRIN2A, GRM5, GRPEL2, GSC, GSDMD, GSTZ1, GUCA1A, GYS1, H1-0, H1-6, H2AB1, H2AC14, H2AC18, H2BC12, H2BC14, H2BC17, H2BC5, H2BC6, H2BC7, H3C10, H3C14, H3C15, H3C7, H4C1, H4C13, H4C14, H4C15, H4C2, H4C5, HADHA, HAMP, HAP1, HAS1, HCLS1, HDAC2, HDC, HECW1, HELZ2, HEPH, HEXA, HEXIM2, HGF, HGS, HHEX, HIF1AN, HIPK2, HKDC1, HLA-DOA, HLA-DOB, HLA-DPA1, HLA-DPB1, HLA-DRB1, HLA-DRB5, HMGA2, HMGB3, HMGCR, HMOX2, HMSD, HNRNPAB, HNRNPD, HNRNPL, HNRNPR, HOXA6, HOXB8, HOXC13, HOXD9, HPCAL4, HRG, HS3ST3B1, HS6ST3, HSD17B2, HSF1, HSF2BP, HSP90AA1, HSPA1L, HSPE1, HTR2A, HTR2C, HTR3D, HTR3E, HTRA1, HUS1B, HYAL2, HYAL4, IAPP, IDI1, IFNA1, IFNA16, IFNA2, IFNA7, IFNAR1, IFNAR2, IFNW1, IFRD1, IFT20, IFT54, IFT80, IGF1, IGF2, IGF2R, IGFBP4, IKBKG, IL12B, IL13, IL15, IL16, IL18, IL27, IL2RA, IL33R, IL36B, IL4, IL5, IL6, IL6ST, IL7, ILDR2, INCENP, INHA, INHBA, INHBB, INPP1, INPP5E, INS, INSIG1, INSIG2, INTS10, IPMK, IRS1, ISG15, ISG20, ISM1, ITGA1, ITGA5, ITGA6, ITGA8, ITGAV, ITGB1, ITGB3, ITPR2, ITSN2, JAK2, JAK3, JPH1, KANSL3, KARS1, KAT2A, KAT2B, KAT7, KATNA1, KCNC2, KCNE4, KCNIP2, KCNJ3, KCNJ4, KCNK17, KCNK3, KCNK6, KCNN1, KCNQ1, KCNQ5, KCNS3, KCTD7, KDM3A, KDM6A, KDM7A, KDM8, KDR, KHDRBS1, KHDRBS2, KIF13A, KIF17, KIF19, KIF1B, KIF3B, KIF4A, KIT, KITLG, KL, KLF12, KLF4, KLF8, KLHDC1, KLHL12, KLHL8, KLK14, KLK6, KLK7, KLRC2, KRT10, KRT16, KRTAP10-3, KRTAP15-1, LAG3, LAMC2, LAMP1, LAX1, LCE1B, LCOR, LEP, LEPROTL1, LGR4, LGR6, LHX2, LIAS, LIF, LMAN2L, LMBRD1, LMNB1, LMOD1, LMX1A, LONP2, LOXL2, LRGUK, LRP8, LRRC45, LRRK2, LTBP4, LTF, LYN, MACROH2A1, MAD1L1, MAGEA3, MAGED1, MAGI2, MAK, MAL, MAN1A1, MAN1B1, MAP1LC3B, MAP2K1, MAP2K4, MAP2K5, MAP2K6, MAP3K13, MAP3K5, MAP3K7, MAPK1, MAPK11, MAPK14, MAPK15, MAPK3, MAPK8, MAPKAP1, MAPKAPK2, MAPKAPK3, MAPKAPK5, MARK2, MBIP, MC3R, MC4R, MCL1, MCOLN1, MCOLN3, MDM2, ME1, MED1, MEFV, MEIOC, MEOX1, METTL16, METTL8, MFAP4, MFSD12, MICAL2, MICB, MID1, MIER1, MIER2, MINDY4B, MKRN2, MLLT3, MLST8, MME, MMP13, MMP7, MMP8, MMP9, MNS1, MOGS, MORC2, MORF4L1, MPL, MPZ, MRE11, MRPL10, MRPL19, MRPL3, MRPS12, MRPS9, MST1, MSX2, MT-ND4, MT1A, MTDH, MTHFR, MTIF3, MTOR, MTRR, MUC1, MUC16, MUC4, MUC6, MVB12A, MYB, MYC, MYF5, MYH9, MYL3, MYLK3, MYO10, MYO3B, MYOCD, MYOD1, MYORG, MYRIP, NAB2, NABP1, NAE1, NASP, NAV2, NCAM1, NCBP2, NCOA4, NCOA6, NCOR2, NDFIP1, NDST1, NDUFA1, NDUFA12, NDUFA8, NDUFB5, NDUFC2, NDUFS3, NDUFS4, NDUFV1, NECAP1, NEK8, NELFA, NELL2, NEUROD1, NF2, NFATC4, NFKB2, NHP2, NIPBL, NKD2, NKG7, NKX2-5, NKX2-6, NKX3-1, NLRC3, NLRP2, NLRP2B, NMBR, NME1, NNAT, NOA1, NOG, NOP56, NOS3, NOSTRIN, NOTCH2, NPC1L1, NPFF, NPFFR1, NPM1, NPPA, NR0B2, NR1D1, NR1I2, NR4A3, NRL, NSL1, NT5C3A, NTRK1, NTSR1, NUB1, NUDT16L1, NUP42, NUP62, NUS1, OLA1, OPRL1, OR10S1, OR10W1, OR13A1, OR1L4, OR2A4, OR2D2, OR2Y1, OR4D11, OR4D5, OR4K17, OR4L1, OR51A7, OR51E2, OR8G5, OR9Q2, ORAI1, ORM2, OTOP1, OXSR1, OXT, OXTR, P2RX4, P2RX7, P2RY8, P3H1, PA2G4, PAF1, PAFAH1B1, PAFAH1B2, PAK2, PAK4, PAPPA, PAPSS2, PARK7, PARP10, PARP9, PASK, PAWR, PAX8, PAX9, PCDH15, PCDH17, PCDHA11, PCDHB14, PCID2, PCK1, PCNA, PDE12, PDE4B, PDGFB, PDGFD, PDHA2, PDK2, PDPK1, PDSS1, PEX13, PEX19, PFKFB1, PFN2, PGAP1, PGLYRP1, PGR, PHACTR4, PHB1, PHC3, PHF19, PHKA2, PHLDA3, PHLDB2, PHOX2B, PHPT1, PIAS2, PIERCE1, PIGO, PIGP, PIK3C3, PIK3CB, PIK3R1, PIK3R4, PIK3R6, PIM3, PIP5K1A, PJVK, PKD1, PKD1L3, PKD2, PKD2L2, PKP1, PLA2G2D, PLA2G5, PLA2G6, PLA2G7, PLCB1, PLCB3, PLCL1, PLD1, PLEK, PLEKHF1, PLIN5, PLK4, PLN, PLOD1, PLPP6, PLSCR3, PLXNA2, PML, PMS2, PNPLA4, POLD3, POLE3, POLR2E, POLR2G, POPDC2, POR, POU2AF1, POU4F2, PPARD, PPARG, PPARGC1A, PPIA, PPP1R11, PPP1R16A, PPP2R1A, PPP2R5A, PPP3CA, PRDM5, PRDX3, PRIM1, PRKAA1, PRKAA2, PRKACA, PRKACB, PRKAG1, PRKAG2, PRKAR1A, PRKAR2A, PRKCB, PRKCE, PRKCG, PRKCZ, PRKD2, PRKN, PRM3, PRMT2, PROS1, PRPH2, PSAT1, PSD4, PSEN1, PSEN2, PSMA8, PSMB11, PSMB2, PSMB4, PSMB6, PSMC3, PSMC5, PSMD11, PSMD12, PSMD5, PSMD6, PSRC1, PTAFR, PTEN, PTGIS, PTGS2, PTH1R, PTK2, PTPA, PTPN11, PTPN13, PTPN22, PTPN7, PTPN9, PTPRN2, PTPRS, PTPRT, PUM1, PURA, PWWP3A, PYCR1, QDPR, QPRT, QSOX1, QTRT1, RAB11A, RAB14, RAB21, RAB35, RAB39B, RAB40B, RAB5C, RABGEF1, RAC1, RAC2, RAC3, RAD23B, RAD51, RAE1, RAG2, RAN, RANBP2, RANGRF, RAP1A, RAP2A, RAPSN, RARS1, RASIP1, RASSF1, RB1CC1, RBM20, RBM25, RBM28, RBM3, RBM4, RBPMS, RC3H1, RC3H2, RCC2, RCE1, RCVRN, RDX, REPS2, REV1, RFC1, RFTN1, RFX3, RGL4, RHOA, RHOC, RIF1, RILPL1, RIPK3, RND3, RNF10, RNF128, RNF157, RNF7, RNFT2, ROCK2, RP1, RPA3, RPGR, RPL22, RPL27, RPL36A, RPL37, RPL5, RPS13, RPS27A, RPS6KA3, RPS9, RPTOR, RSAD2, RTKN2, RTN4, RTN4R, RUBCNL, RXFP2, S1PR1, S1PR2, SAMD1, SAMD4A, SAR1B, SARM1, SBF2, SBNO2, SCFD1, SCIN, SCN2B, SCN5A, SCNN1A, SCOC, SCT, SCTR, SCYL1, SDC4, SDHD, SEC11C, SEC13, SEC61B, SELENOM, SEMA4D, SEPTIN5, SERINC5, SERPINE1, SERPINE2, SERPINF2, SETD2, SETD4, SETMAR, SETX, SEZ6L, SGF29, SGPL1, SGSM3, SH2D1A, SH2D1B, SH3GL2, SH3GLB1, SHC2, SHISA6, SHROOM4, SIGLEC1, SIRT1, SKAP1, SLA2, SLAMF8, SLC10A5, SLC12A5, SLC12A9, SLC15A4, SLC15A5, SLC16A12, SLC16A8, SLC17A5, SLC17A8, SLC1A1, SLC1A2, SLC22A13, SLC22A2, SLC22A9, SLC24A2, SLC25A11, SLC26A9, SLC27A1, SLC29A4, SLC35D3, SLC38A10, SLC38A9, SLC39A4, SLC39A6, SLC39A8, SLC40A1, SLC51B, SLC52A2, SLC5A12, SLC6A13, SLC6A4, SLC7A11, SLC7A2, SLC7A9, SLC8A1, SLC8A3, SLC9A1, SLC9D1, SLITRK1, SLMAP, SLPI, SMAD4, SMAD5, SMARCC2, SMARCE1, SMC1A, SMC5, SMCR8, SMO, SMPD1, SMURF1, SMURF2, SNF8, SNRNP200, SNRPB, SNU13, SNX10, SNX4, SNX9, SOCS1, SOD1, SOD2, SOS1, SOX10, SOX4, SOX7, SOX9, SPA17, SPACA6, SPAG17, SPAM1, SPATA16, SPATA19, SPATA32, SPCS1, SPICE1, SPIDR, SPIRE1, SPN, SPO11, SPP2, SPPL3, SPRR2E, SPTLC2, SRC, SRD5A1, SREK1, SRM, SRP9, SRPK1, SRSF5, SS18L1, SSH1, SSH3, ST14, ST3GAL2, ST8SIA6, STAT3, STAT5B, STIL, STIMATE, STK11, STK3, STK4, STMN2, STX3, STX5, STX8, STXBP6, SULF2, SUMO1, SUPV3L1, SUV39H1, SYCP3, SYNC, SYNJ1, SYT2, SYT9, TACR1, TAF1, TAF10, TAF3, TAFA3, TAFA5, TAL1, TAOK3, TBC1D9, TBC1D9B, TBK1, TCAP, TEAD3, TEK, TEN1, TENT2, TENT4A, TENT4B, TERF2IP, TESC, TET2, TEX101, TFAP2B, TFCP2L1, TFDP1, TGFA, TGFB1, TGFB2, TGFBR1, TGFBR2, THBS4, THUMPD2, THY1, TICAM1, TIMM29, TIMM50, TIMM8B, TIRAP, TKFC, TKT, TMED1, TMEFF2, TMEM114, TMEM161A, TMEM165, TMEM231, TMEM98, TMOD2, TNF, TNFAIP6, TNFRSF10B, TNFRSF11A, TNFRSF11B, TNFRSF12A, TNFRSF14, TNFRSF1A, TNFRSF1B, TNFSF8, TOGARAM1, TOP6BL, TOPORS, TOR1B, TOX, TP53, TP63, TPRG1L, TRABD2A, TRAF2, TRAF3IP2, TRAF6, TRAF7, TRAPPC1, TRAPPC13, TRDN, TREM2, TREX1, TRIB1, TRIM21, TRIM51G, TRIM71, TRMT10C, TRMT112, TRMT5, TRPC3, TRPC7, TRPV4, TSC1, TSNARE1, TTC36, TTF1, TTL, TTYH2, TUBA3E, TUBA8, TUBB, TULP3, TWIST2, TXNL1, TXNRD3, TYMP, TYSND1, UBA52, UBB, UBC, UBE2D4, UBE2E1, UBE2S, UBE2U, UBE3C, UBQLN4, UBXN2B, UFL1, UFM1, UGT1A1, UGT8, UMOD, UNC5D, UNC93B1, UPF3B, UQCRC1, UQCRH, USH2A, USP10, USP48, USP7, UTP15, VAMP4, VAMP7, VAMP8, VASN, VAV1, VAV2, VCAM1, VCP, VEGFA, VILL, VIM, VLDLR, VPS13A, VPS33A, VPS35, VPS37B, VPS4A, VRK1, VRK3, VSIG4, VSTM5, WAPL, WDPCP, WDR19, WDR91, WFIKKN1, WFIKKN2, WIPI1, WNK2, WNT1, WNT10B, WNT11, WNT3, WNT5A, WNT5B, WNT6, WNT7B, WNT9A, WWC3, WWP1, XDH, XIAP, XRCC3, YTHDC1, YTHDF2, YY1, ZBP1, ZBTB1, ZBTB46, ZC3H11B, ZDHHC18, ZDHHC6, ZDHHC7, ZFP42, ZFPM2, ZFYVE28, ZNF385A, ZNF423, ZNF460, ZNF580, ZNF683, ZP3, ZWINT, ZZZ3

Column: mmc5.xlsx-h_all_v2022_1_Hs_symbols-Unnamed_117
Genes (1602): AADAT, AAMP, ABCA2, ABCD1, ABCG2, ABHD15, ABHD16A, ABL1, ABL2, ABRAXAS1, ACAD11, ACADVL, ACD, ACE2, ACER2, ACIN1, ACOT1, ACOT11, ACOT13, ACOT9, ACOX2, ACOX3, ACP6, ACR, ACSF3, ACTG1, ACTN2, ACTN3, ACVR2B, ACVRL1, ADAM17, ADGRF1, ADIPOQ, ADPGK, ADRA2A, AEBP2, AGO3, AGT, AHNAK, AIF1, AIFM1, AK2, AKIRIN1, AKR1B1, AKT1, AKT2, ALDH1A2, ALDH1A3, ALDH1L2, ALKBH5, ALMS1, ALPK3, AMIGO2, AMN, ANAPC11, ANAPC4, ANAPC7, ANGPT1, ANGPT4, ANK3, ANKRD9, ANLN, ANO1, ANO4, ANXA2, ANXA3, ANXA8, AP1S2, AP2M1, AP3S1, API5, APOBR, APOC1, APOE, APP, APPL1, APPL2, AQP2, AQP3, ARF1, ARHGAP5, ARHGEF10, ARHGEF15, ARHGEF18, ARHGEF25, ARHGEF3, ARID2, ARMS2, ARNT, ARRB2, ASB9, ASCC3, ASGR1, ASIC4, ASPA, ASZ1, ATAD5, ATF2, ATF4, ATG14, ATG5, ATM, ATP10D, ATP11A, ATP12A, ATP1A4, ATP1B1, ATP4A, ATP5F1C, ATP5IF1, ATP5MC1, ATP5MC2, ATP6V0C, ATP6V0D2, ATP6V0E2, ATP6V1B2, ATP6V1C1, ATP6V1H, ATXN2L, ATXN7, AURKA, AURKB, AVPR1A, AXIN1, AXL, B2M, B3GALT6, B4GALT1, B4GALT4, B4GALT5, BAHD1, BAIAP3, BARHL1, BAX, BBS10, BBS4, BCL2L11, BCL2L2, BCL6, BDNF, BECN1, BEST4, BGN, BICD2, BIRC3, BLK, BLM, BLNK, BMP1, BMP7, BRCA1, BRCA2, BRD7, BST1, BTAF1, BTN3A1, C14orf39, C2CD3, C2CD4B, C3AR1, C6, C9orf72, CA3, CABP4, CACNA1H, CACNA1S, CACNB2, CACNG7, CACNG8, CACUL1, CAD, CALR, CAMK4, CAMSAP3, CAPN12, CAPN3, CARD11, CARS1, CASC3, CASP5, CASP7, CAV1, CBLB, CBLC, CBX1, CBX2, CBX4, CCDC13, CCDC186, CCDC61, CCK, CCL19, CCL2, CCL20, CCL21, CCL7, CCN2, CCND1, CCND2, CCND3, CCNE2, CD274, CD300A, CD3E, CD46, CD48, CD58, CD9, CDADC1, CDC16, CDC25C, CDC42, CDC42EP1, CDC45, CDC73, CDCA5, CDCA8, CDK1, CDK5R1, CDK6, CDK8, CDT1, CEACAM6, CEMP1, CENPS, CETN1, CFAP52, CHCHD4, CHD1, CHD7, CHEK1, CHI3L1, CHMP1A, CHMP2A, CHMP4B, CHRDL2, CHRM2, CHRNA10, CHRNA7, CHRNB1, CHRNB4, CHRND, CHRNE, CHRNG, CHST11, CHTF8, CHUK, CIB3, CIITA, CKAP5, CKLF, CKS2, CLDN1, CLDN5, CLDN7, CLEC6A, CLN6, CLOCK, CLPS, CLSTN1, CLTC, CMKLR2, CNIH2, CNOT12, CNTF, CNTN1, COL16A1, COL1A1, COL3A1, COL4A1, COL6A1, COMP, COPB2, COPS5, COPZ2, COQ9, CORO1C, CPB2, CPNE9, CPS1, CRABP1, CRACR2A, CRB2, CRBN, CREB1, CREBBP, CRHR1, CRK, CRLF3, CRP, CRY1, CSF1, CSF1R, CSF2, CSH2, CSK, CSKMT, CSNK2A2, CSPG4, CST9, CSTA, CSTB, CTCF, CTDNEP1, CTDSPL2, CTH, CTLA4, CTNNB1, CTPS2, CTSB, CTSE, CTSH, CTSK, CTTN, CUL3, CWH43, CX3CR1, CXCL1, CXCL10, CXCR4, CYP1A1, CYP20A1, CYP26B1, CYP27A1, CYP2D7, CYP8B1, CYSLTR2, DAB2IP, DAPK3, DBN1, DCANP1, DCTN5, DDA1, DDB2, DDIAS, DDR2, DDT, DDX3X, DDX51, DEFB114, DERA, DGAT2, DGKB, DGKQ, DGKZ, DHCR24, DHFR, DHRS7B, DKC1, DKK2, DKK3, DLG1, DLG4, DLL1, DMPK, DMTN, DNAH11, DNAJB14, DNAJB9, DNAJC17, DNAJC19, DNASE1L3, DNMT3B, DOC2B, DPF1, DPM2, DRD4, DRD5, DSCAM, DSG2, DSN1, DSPP, DTL, DTYMK, DUSP10, DUSP4, DUT, DYNC2LI1, DZIP1L, E2F4, EDA2R, EDN1, EDN2, EDN3, EDNRB, EEF1A2, EEF1G, EEF2K, EFNA1, EFNA4, EFNB1, EGFR, EGR1, EHD3, EIF2AK2, EIF2B4, EIF2B5, EIF4E, EIF4E1B, EIF5, ELANE, ELOVL1, ELOVL5, EML1, EML2, ENDOG, ENOPH1, ENOSF1, ENPP3, EP300, EPAS1, EPB41L5, EPHA1, EPHA7, EPHB1, EPHB2, EPN1, EPOR, EPS8L1, ERBB3, ERBB4, ERBIN, ERCC1, ERCC2, ERGIC1, ERMN, ERN1, ESR2, ETFB, EVL, EXT1, EYA1, EZH1, EZH2, F13A1, F2RL1, FABP1, FADD, FAF1, FAM120A, FAM161B, FAM9C, FANCA, FANCD2, FANCF, FASTKD2, FAU, FBXL22, FBXO5, FBXO7, FCGR1A, FCRL3, FEN1, FER, FERMT1, FERMT2, FGA, FGB, FGF1, FGF10, FGF18, FGF21, FGF23, FGF7, FGF9, FGFRL1, FGG, FGR, FHL3, FKBP1A, FKBP1B, FLCN, FLI1, FLRT1, FLT4, FLVCR1, FOLR2, FOS, FOSB, FOSL1, FOXB1, FOXC1, FOXF1, FOXK2, FOXP2, FREM3, FRMD4A, FSCN3, FSTL1, FSTL4, FTH1, FUT6, FYN, FZD10, G6PC2, G6PD, GABRR1, GABRR3, GALNT3, GALR2, GAMT, GAS6, GATA3, GATA6, GBA1, GBP5, GCH1, GCLC, GCM1, GDF5, GDI1, GDI2, GEMIN4, GFAP, GGTLC3, GHR, GHRHR, GHSR, GIP, GIT1, GJA1, GJD3, GK5, GLB1L, GLI1, GLI2, GLRA1, GLYATL2, GNA12, GNAI2, GNAT2, GNG5, GNGT2, GNL1, GOLGA3, GOLGA8J, GOLGA8K, GOSR1, GP2, GPAT4, GPC3, GPC4, GPER1, GPHB5, GPM6B, GPR12, GPR143, GPR151, GPR18, GPR25, GPR45, GPR55, GPT, GPX1, GPX5, GRAMD2A, GREM1, GRIA1, GRIA2, GRIK4, GRIN2A, GRIN2B, GRIP1, GRK2, GRM7, GRN, GRPR, GSDMD, GSG1L, GSK3A, GSKIP, GUCA2B, GUCY1A1, GUCY2D, H1-8, H2AC15, H2AC19, H2AC4, H2AX, H2BC12, H2BC15, H2BC18, H2BC3, H2BC6, H2BC8, H2BC9, H3-4, H3C10, H3C2, H3C6, H4C12, H4C13, H4C14, H4C2, HAAO, HABP4, HAND2, HAS2, HASPIN, HCK, HDAC8, HEBP1, HES1, HEY2, HGD, HGF, HIF1A, HIF1AN, HIP1R, HIPK1, HIRA, HJV, HK1, HLA-C, HLA-DPA1, HLA-DPB1, HLA-E, HNF4A, HNRNPC, HNRNPK, HNRNPL, HNRNPR, HNRNPU, HOOK2, HOXA1, HOXA5, HOXA7, HOXB9, HPN, HS3ST3A1, HS6ST2, HSD17B4, HSD3B1, HSP90AA1, HSP90AB1, HSPA1A, HSPA2, HSPB1, HTR2B, HTR5A, HTR7, HTT, HYAL2, HYAL3, IBTK, ICMT, IER2, IFI30, IFITM1, IFNA14, IFNA17, IFNA2, IFNAR1, IFNB1, IFNG, IFNL2, IFT22, IFT25, IFT27, IFTAP, IGF2R, IGFBP1, IKBKG, IL10, IL12B, IL12RB1, IL13, IL15, IL17A, IL18RAP, IL2, IL21, IL21R, IL27RA, IL34, IL6, IL7R, ILK, IMPDH1, ING4, ING5, INHBA, INHBB, INMT, INO80B, INPP5K, INS, INSL3, INSM1, INSRR, IRGM, IRS1, IRS2, IRX3, ITGA2, ITGA8, ITGAM, ITGB1, ITGB3BP, ITGB4, ITIH1, ITPR3, IWS1, JAG1, JAGN1, JAK1, JAK2, JAM3, JARID2, JCAD, JPH2, JTB, KALRN, KANSL2, KAT2A, KCNB1, KCNE2, KCNG1, KCNH7, KCNJ16, KCNJ5, KCNK13, KCNK18, KCNMA1, KCNMB1, KCNN4, KCNQ1, KCNQ2, KCNT2, KDELR1, KDM1A, KEL, KICS2, KIF25, KIF2C, KIF4B, KIF5B, KIRREL1, KIT, KITLG, KLC3, KLF15, KLF4, KLF6, KLF8, KLHL22, KLK12, KLRC1, KLRC3, KMT2D, KNG1, KNTC1, KRT12, KRT17, KRT73, KRTAP12-3, KRTAP13-4, L1CAM, LAMP1, LAPTM5, LATS2, LBP, LCE1C, LDLRAP1, LFNG, LGALS1, LHX1, LIFR, LIG4, LILRA1, LIME1, LIPN, LMBRD1, LMNB2, LMO7, LMOD3, LONP2, LPIN1, LRBA, LRP4, LRP6, LRRC38, LRRC8A, LRRC8D, LRRK2, LSM14A, LSM14B, LTBR, LYN, LYZ, LYZL6, MACF1, MACROH2A2, MAGEA3, MAP1A, MAP3K10, MAP3K2, MAP3K5, MAP4K1, MAPK1, MAPK14, MAPK7, MAPK8, MAPKBP1, MARCKS, MAS1, MAT2B, MAVS, MAZ, MBTPS2, MC4R, MCAT, MCEE, MCOLN2, MCTP1, MCTS1, MDK, MDM2, MDM4, MED1, MED10, MED4, MEGF6, MEIOC, MEN1, MEP1A, MEPE, MESP1, MESP2, METTL14, METTL2B, MEX3D, MFGE8, MFHAS1, MFN2, MGAT4A, MIA3, MICAL1, MIEF2, MIF, MINPP1, MISO1, MIXL1, MKKS, MKNK2, MLLT6, MLYCD, MMP14, MMP2, MMP9, MMS19, MOAP1, MOB3C, MON2, MPC1L, MPC2, MPG, MPO, MRPL52, MRPS25, MRPS6, MS4A1, MSH2, MSH6, MSTN, MT-ND1, MT-ND4L, MT1B, MTERF4, MTO1, MTOR, MTR, MUC1, MUC5AC, MYF6, MYH14, MYH9, MYL11, MYL4, MYOC, MYOM3, NAA80, NACC1, NAP1L2, NAT1, NAT16, NBN, NCAM1, NCAPG, NCKAP1L, NCKIPSD, NCR3, NDUFA2, NDUFA9, NDUFB6, NDUFB7, NDUFB8, NDUFC2-KCTD14, NDUFS1, NDUFS3, NDUFS4, NDUFS7, NDUFV1, NEB, NEDD4, NES, NEU4, NEUROD1, NEUROD2, NF1, NFE2L2, NFKB2, NFKBIA, NGB, NGF, NHERF4, NHLRC2, NHP2, NID1, NIPAL1, NISCH, NKD2, NLGN1, NLGN2, NLN, NLRP5, NMB, NMT1, NOG, NOTCH1, NOTO, NOX4, NOX5, NPAS2, NPIPA1, NPPA, NPY5R, NR1D1, NR2E1, NR4A2, NRGN, NRN1, NRP1, NRP2, NSG1, NSL1, NTRK2, NUDT16, NUDT21, NUMB, NUP155, NUP205, NUP43, NUP62, NUP85, ODC1, OGN, OGT, OOEP, OPRD1, OPRK1, OPRL1, OPTN, OR10G8, OR10H4, OR11H6, OR1S2, OR51S1, OR52A1, OR52W1, OR6Q1, OR6T1, OR8U1, ORC6, OSBPL5, OSBPL7, OSR1, OTOR, OTP, OXT, OXTR, P2RX1, P2RX2, P2RY1, P2RY6, P3H1, PA2G4, PAFAH1B1, PALS1, PANK1, PANK4, PAPSS2, PARK7, PARP1, PARP14, PARVB, PAX2, PAX6, PBX1, PCDHA10, PCDHB13, PCNA, PCSK1N, PCSK5, PCYT1A, PCYT2, PDCD10, PDE1A, PDE4B, PDE4C, PDHB, PDXP, PECR, PELI1, PER1, PEX26, PEX5, PFKFB2, PGAP1, PGF, PGM1, PHB2, PHKB, PHYHIP, PIERCE1, PIGQ, PIGY, PIK3CB, PIK3R2, PIK3R4, PIKFYVE, PIM2, PINK1, PIP4K2C, PIWIL4, PKDCC, PKMYT1, PKP2, PLA2G3, PLA2G4C, PLA2G7, PLAA, PLCB4, PLCE1, PLCG2, PLCL2, PLD2, PLEC, PLEK2, PLEKHA1, PLEKHA7, PLEKHG5, PLEKHM1, PLEKHO2, PLIN5, PLK1, PLK4, PLOD2, PLTP, PLXNA3, PM20D1, PNLDC1, PNPLA2, POGLUT2, POLD2, POLD4, POLDIP2, POLM, POLR1B, POP1, POPDC3, POT1, POU2F2, POU5F2, PPARA, PPARD, PPARGC1B, PPIA, PPM1A, PPP1R14D, PPP1R42, PPP2CA, PPP3CA, PPP3CB, PPP6R3, PPTC7, PRDM7, PRDX2, PRDX3, PRICKLE1, PRIM2, PRKAG3, PRKAR2A, PRKCD, PRKCE, PRKCG, PRKCH, PRKD1, PRKD2, PRKN, PRKRA, PRLH, PRSS2, PRSS54, PRTFDC1, PSAP, PSEN1, PSEN2, PSMA5, PSMA7, PSMA8, PSMB11, PSMB6, PSMB8, PSMC3, PSMC5, PSMD13, PSMD4, PTAFR, PTCH1, PTCHD3, PTEN, PTGER1, PTGS1, PTGS2, PTHLH, PTK6, PTPDC1, PTPN11, PTPN23, PTPN6, PTPRC, PTTG1, PUM2, PXN, PYCARD, PYCR2, RAB1A, RAB31, RAB37, RAB3A, RAB3B, RAB3C, RABGEF1, RAC1, RACGAP1, RAD9B, RAF1, RAG2, RALGPS2, RAP1B, RAPGEF2, RAPH1, RAPSN, RARG, RASGEF1A, RASGRF2, RBBP5, RBL1, RBM3, RBM4, RBPJ, RC3H2, RCC2, RCHY1, RDH16, REG3A, REL, REN, RERG, REST, RET, RFFL, RFX3, RGCC, RGL2, RGMA, RGS8, RHBDD3, RHBG, RHNO1, RHOA, RHOG, RHOJ, RIBC2, RIF1, RIGI, RILP, RIPK2, RIPK3, RMI1, RNASE7, RNASEH1, RNASEH2A, RNASEK, RNASET2, RNF114, RNF13, RNF157, RNF185, RNF212, ROCK1, ROCK2, ROPN1L, RPA1, RPE65, RPGRIP1L, RPL11, RPL22, RPL23A, RPL3, RPL35, RPL41, RPL9, RPS10, RPS14, RPS2, RPS21, RPS27L, RPS4Y2, RPS6KA2, RPS6KB1, RPS8, RPSA, RRN3, RRP15, RRP1B, RRP8, RSPH1, RTEL1, RWDD1, S100A14, SAMHD1, SARS2, SATB2, SCN3B, SCN7A, SCNN1A, SCNN1B, SCO2, SCPEP1, SDCBP, SDE2, SELENOF, SELL, SEMA6A, SEPTIN4, SEPTIN5, SEPTIN6, SERINC3, SERP1, SERPINA11, SERPINA12, SERPINA2, SERPINA3, SERPINB8, SERPINE1, SERPINF1, SERPINF2, SERPING1, SESN2, SESN3, SETD5, SF1, SFXN2, SGO1, SH2B2, SH3BP1, SHANK3, SHB, SHMT1, SIN3A, SIRT2, SKI, SLAIN2, SLAMF6, SLC17A7, SLC17A8, SLC19A1, SLC1A1, SLC1A2, SLC22A13, SLC22A4, SLC25A1, SLC25A10, SLC25A12, SLC25A22, SLC25A30, SLC25A33, SLC26A2, SLC26A4, SLC26A7, SLC27A1, SLC2A1, SLC32A1, SLC35A5, SLC37A3, SLC38A2, SLC38A4, SLC39A11, SLC39A14, SLC39A2, SLC39A5, SLC39A6, SLC43A2, SLC47A2, SLC4A1AP, SLC4A8, SLC51A, SLC5A1, SLC5A8, SLC6A6, SLC6A9, SLC7A1, SLC7A4, SLC7A8, SLC9A1, SLCO1C1, SLF1, SLFN13, SLIT1, SLIT2, SMAD1, SMAD6, SMARCA5, SMC6, SMO, SMTNL1, SMURF1, SNAI2, SNAP25, SNAP91, SNAPIN, SNCA, SNF8, SNRNP70, SNRPB2, SNTA1, SNW1, SNX10, SNX13, SNX16, SNX20, SOCS4, SOCS5, SOD1, SOD2, SORL1, SOX11, SOX18, SOX4, SOX9, SPA17, SPCS2, SPG11, SPIC, SPP1, SPRED1, SPRED2, SPTLC3, SPTSSB, SRC, SREBF2, SRP19, SRPK1, SS18L1, SSBP3, SSU72, STAT5A, STAT5B, STC1, STIL, STK4, STMN3, STRA6, STRADA, STRBP, STRN, STX1A, STX2, STXBP1, STXBP6, STYK1, SUFU, SUGT1, SUN2, SUV39H1, SVIP, SWAP70, SYF2, SYNJ2, SYNJ2BP, TACR2, TAF2, TAOK1, TAOK3, TAP2, TARBP2, TARS2, TAS2R43, TBX18, TCTN1, TDP2, TEC, TEDC2, TENM2, TERT, TESC, TET2, TFEB, TFF1, TFRC, TGFB2, TGFBR3, TGM2, THADA, THBS1, THSD7B, THY1, TIFAB, TIMELESS, TIMM21, TIMP1, TIMP3, TINF2, TJP1, TLR2, TLR4, TLR5, TLR9, TMBIM4, TMED10, TMED2, TMEFF2, TMEM106B, TMEM119, TMEM235, TMEM266, TMSB15B, TMSB4X, TNF, TNFAIP1, TNFAIP6, TNFRSF1B, TNFSF18, TNFSF4, TNFSF9, TNK2, TNKS, TOGARAM1, TOMM34, TOMM70, TOP1, TOP2A, TOR1A, TOR2A, TP53, TPK1, TPPP, TRA2B, TRAF2, TRAF3, TRAF5, TRAF6, TRAPPC12, TRARG1, TRAT1, TREH, TRH, TRIM27, TRIM34, TRIM40, TRIM44, TRIM49B, TRIM6, TRIM62, TRIM68, TRIOBP, TRMO, TRPM2, TRPM8, TRPV4, TRUB1, TSC2, TSEN2, TSPAN12, TSPAN13, TSPO, TSPYL5, TSSK1B, TSSK2, TTC1, TTC8, TTLL12, TUBA3D, TUBA4A, TUBB, TUBB1, TUBB2A, TUBGCP5, TUBGCP6, TUSC2, TWIST1, TWIST2, TXNL4A, TYMS, UACA, UBAC2, UBB, UBC, UBE2F, UBE2K, UBE2U, UBR3, UBR5, UBXN4, UCN, UCN3, UGDH, UGT2B28, ULK1, UMOD, UNC13A, UNC50, UNC5D, UPB1, UPF3A, UQCRC2, UQCRFS1, URI1, USH2A, USP15, USP18, USP34, USP38, USP46, USP47, USP8, VAMP2, VAMP7, VAV2, VAX2, VCL, VEGFA, VIL1, VMP1, VPS11, VPS13B, VPS28, VPS33B, VPS72, VSTM2L, VTA1, VWA5A, WDR19, WDR72, WDR77, WDR81, WEE1, WEE2, WFDC1, WNT11, WNT2, WNT3, WNT4, WNT5A, WNT7A, WNT9B, WRN, WRNIP1, WWP1, XBP1, XCL1, XPO4, XRN1, XRN2, YEATS2, YEATS4, YES1, YME1L1, YTHDF3, YWHAG, YWHAQ, ZC3HC1, ZDHHC11, ZDHHC16, ZDHHC20, ZDHHC7, ZEB2, ZFP36L1, ZFYVE1, ZFYVE26, ZNF268, ZNF324, ZNF451, ZNF462, ZNF488, ZNF580, ZNRF2, ZNRF3, ZSWIM5, ZSWIM8
